Source: Rummagene, which extracts columns of genes from supplementary tables. Genes are given as human symbols even where the study used another organism, and not in the table's order.

Genes (6): CCL3, CXCL10, CXCL8, IL1B, IL6, TNF
Column: Table3.xlsx-D_avg_expression_raw-Supplementary_Table_3_Expression_of_key_inflammatory_genes_across_immune_and_stromal_populations

Genes (9): CXCL2, CYSLTR1, IL1B, ISG15, PTPMT1, S100A4, STMN1, TNF, WTAP
Column: Table9.xlsx-Sheet1-Supplementary_Table_9_List_of_primer_sequence_related_to_Materials_and_methods

Genes (8): CXCL2, CXCL3, CXCL8, IL1B, NLRP3, OSM, PTGS2, TREM1
Column: Table6.xlsx-C_Inflammation_Genes_Expression-Supplementary_Table_6_The_expression_of_inflammation-related_genes_across_different_cell_types; Table7.xlsx-C_Inflammation_Genes_Expression-Supplementary_Table_7_Differentially_expressed_genes_DEGs_of_distinct_macrophage_subsets_M_1-M_3

Genes (29): AK8, AKR1C1, CD209, CMKLR1, CSF2, CSF3, EBI3, EGLN3, HLA-DMB, IL23A, IL24, IL6, ITGA4, LY86, MAP1LC3A, MPEG1, NDRG1, PDK1, STAB1, STAC, SULF2, SYTL3, TCAF2, TNFSF13, TNIP3, TNS1, TREM2, WDR59, ZNF395
Column: Table8.xlsx-F_Macro_top10_markers-Unnamed_6

Paper: PMC13751399
